Paper: PMC8722025
Gene lists read by software from the paper's tables and supplementary files (Rummagene). Names were converted to human gene symbols, whatever the organism studied; row order is not kept.

Column: 42523_2021_150_MOESM3_ESM.xlsx-Dataset_S1_Intestine-Unnamed_5
Caption: their biological coefficient of variation (BCV), is shown in the Additional file 1: Figure S**3**  Additional file 3. Dataset S1 The annotation of highly expressed genes in the intestine of A. marisindica
Genes (1479): INTS8, AMPD3, PLEKHG5, MIB1, SEC14L1, RSF1, RBM33, ADAMTS12, UNC80, NRG2, GUCY1B1, STARD3, H6PD, PCSK7, MTMR14, KCTD5, SAMD12, PRRT4, DTWD2, SGPL1, MAPK14, EEF2K, PLCL2, C16orf89, FABP3, ABHD17B, IGF2R, GOT1, ZNF512, BTK, TBC1D8, SUN1, ACBD5, DSTYK, USP10, SI, NEURL4, FES, EMC8, OTOA, TXNDC15, FAM20B, TLCD1, ARL15, FOXN4, ATAD5, OAT, AGAP1, ITGB2, SPTSSB, PRKD3, KLHL3, RALGPS2, GOLGA4, FKBP15, LRP2, CCDC149, ABHD11, SLC12A4, HSPG2, FMNL2, GARNL3, CNDP2, LRRC58, UBN1, CLEC16A, PGAP2, PRCP, RAB24, SINHCAF, NDRG3, SLC43A2, MEGF8, UCHL3, GGCX, DGKE, ACAP2, TSPAN13, ATP2A2, MEGF6, PLAAT2, LLGL2, FAM199X, CEP97, RCOR3, ARMC6, FAM13A, MAP4K1, HS6ST1, NAPRT, MBTD1, PITPNM2, FCSK, LARGE1, AASS, TLR1, SKA2, GLRA3, TMEM35A, RELN, TTC3, STOM, DCAF15, RECQL5, PSTPIP1, KLHL8, SMPD3, BTBD16, MOCS1, FIBCD1, DYTN, ITGAV, TMEM45A, LDHD, ACP5, ZFYVE26, ALKBH2, BEST1, VAC14, ABHD6, CCDC186, SSC4D, LPP, DCAF12, STK38, G3BP2, KIF13B, GAN, FUNDC2, GLT1D1, CHKB, NCKAP1, BBX, SYK, PARP8, ORAI2, CADM2, CACNA1A, PPFIA1, ZNF384, PRICKLE1, USP2, SEC24B, IPO13, ONECUT2, TMOD1, USP32, MINDY2, PGPEP1, RASGRP1, ACOX3, PAM, GALK1, PPIP5K2, CKAP5, HEXB, NLGN2, POMGNT2, STK11, TLR3, ZNF112, PRKAB2, DBF4, TMEM263, DAG1, TRRAP, ANO4, GK5, CAD, CHST15, AFTPH, TBC1D23, MYRF, NSF, CUTC, MBD6, TIPIN, SLC7A6, WDR6, XPNPEP2, EPB41L4B, PPP1R9A, FUT7, NSMAF, CROT, CUL3, HDHD5, KLHL40, RB1, NRDE2, MTOR, MAN1A2, TRAPPC8, HSPA12A, HOXA4, MTMR6, SETD1B, SLC35B1, HNF4A, ASCC2, TMEM131, PWWP2A, ULK3, ATP10B, ATP9A, VPS39, BMPR1A, ADARB1, USP24, C8B, HTR4, ANK2, MYO9B, STARD9, VPS26A, KIAA0930, DRD5, FGL1, HDAC6, SLC44A1, ANPEP, WDR44, QSER1, PMS2, CLK2, ADAMTSL1, GEN1, NPAT, FEM1C, NCAN, ITSN1, TMEM181, BAK1, PLCG2, ASCC3, HGH1, RALGDS, OSBPL10, UBXN7, PSAP, TBC1D16, DMBT1, MMD, PLEKHF2, PPP1R12A, DTD2, CACNG7, HOMER2, SH3GLB1, BTBD17, LPGAT1, RGS6, DPYD, GLG1, GDAP2, SPTLC2, SMG5, TCF20, UNC93B1, LONP2, RUNDC3B, THNSL1, POPDC1, PLA2G15, CPD, MALRD1, CDK8, DNTTIP1, PIK3R4, VAPA, RAPH1, EIF2AK1, ANGPTL5, SORBS1, CA13, SMCHD1, PIWIL1, TMPRSS12, MYORG, NCAPD3, MTF1, UGGT2, ELOA, ABCG2, XYLT2, THSD4, MOB1B, MINPP1, PGM2, GALNT11, TMX3, GNAQ, MOCS2, B3GLCT, KMT2A, WSCD1, PDZRN4, NGLY1, RLF, MAST2, ADCY7, FMO5, TEX15, DCLRE1B, GSTP1, SPRED2, FBXL4, B3GALT2, FGFR4, BMAL1, ABI2, TWSG1, AKAP10, SLIT2, ADAM10, BIRC3, UPRT, AP2A1, TRPM7, GLOD4, SSH3, TSPAN18, MTHFR, NNT, FNDC3A, GRAMD4, RIC8B, SESTD1, AOC1, HINT3, SLC35B4, AGPAT1, TLCD4, IRF1, DAZAP2, SEH1L, IBA57, STX16, DPY19L1, ARHGAP18, RPTOR, KLHL35, RHOQ, GZF1, MGAT5, CLCN2, CYB561D2, CNTN3, REV3L, FAM234B, NDEL1, PPP4R4, SRRM1, HMGCR, WTAP, SNX17, EEA1, FLYWCH1, TMED6, GNAI3, FRRS1, SOX8, PTPRZ1, DZIP1, MIS18BP1, GPR155, PHETA1, PRKCA, UROC1, ABHD15, CLASRP, SPR, DDX31, ACVR2A, MPC1, MYRIP, PDIA4, LPCAT3, MEAK7, A1CF, WASHC4, BLTP2, IPO4, KIF2A, SLC6A2, PAX3, TASOR, PTPRR, ACSS3, CRAT, STXBP4, EFHD1, NECAP1, MIA3, TNNI1, RNF17, TMEM229A, PJVK, HABP2, THEM6, LGMN, GRIN1, SLC27A4, GPAT4, FCHSD2, POU6F2, SEC23IP, IFIT1, DYNC1H1, PIGT, CELF3, ZNF839, PPP1R12C, TBC1D5, KIF16B, NFYA, CLUH, SLC60A2, SLC6A3, SNX27, PRRC1, SVIL, SELENOM, KIRREL2, PPP1R21, WDR20, RRAS2, SNTA1, CDK5, SEC14L3, IP6K1, LIN54, THUMPD3, FAAH2, SPOPL, UBAP2, TMEM68, PPFIBP1, DDX11, HMBOX1, ICA1, DAGLA, PIKFYVE, CIB2, ARHGAP29, CUL4A, SLC12A2, A2ML1, ALPK1, PTPN3, KCND3, ATF7IP, TICAM2, PNPLA8, ACO1, CDYL2, GDA, GPCPD1, PPOX, CCDC9, PARP14, CPED1, NECAB1, GNS, TRPC1, ALPL, TM9SF3, SEL1L3, GRIP2, SLC13A5, PARD3, CSGALNACT1, GIPC3, HAND2, DGCR8, ARHGAP42, DROSHA, SQOR, ZSWIM7, CDR2, FGFRL1, SLC5A11, ZNF296, PAOX, FNBP1, ST13, LIG4, AMDHD1, PTH1R, DAB2, RAB22A, AGTRAP, TMEM169, RIPOR1, IPO11, SHOC2, MBL2, USH2A, PPP1R3C, GLTPD2, GABBR1, HECW1, PHGDH, CFAP410, DHRS13, PTPRT, GBA3, PTCHD3, GALT, IDS, FAH, FYCO1, EMILIN2, USP20, USP42, OSBPL8, SLC66A1, GAK, TBX1, FBXO33, SLC16A5, ZC3H12C, TMEM248, JMJD6, ENTPD3, RAB39B, ENAH, PPP2R3A, AK2, TBC1D24, MTSS2, PTPRS, ANKRD28, SMARCAD1, ALDH1L2, AQP3, BANP, SNED1, RALBP1, P4HA2, RXRA, DICER1, BLTP3B, PRADC1, TNRC18, ITGA9, PTPDC1, GK, GIT2, IDI1, CDC23, REXO1, NR2C2, CRKL, TRPC4AP, GPR45, SCAF11, NET1, LRMDA, PPP4R3B, ABHD14B, QNG1, THBD, UVRAG, TRDMT1, EGLN1, SLC25A38, GCKR, PAN3, ZFTRAF1, CASK, BRPF1, CYTH1, RAPSN, PRTG, GLDN, TBC1D2, ACAN, RNF185, HDLBP, SLC25A22, ATP1A1, SPG11, MID2, RO60, LPCAT2, ZZEF1, SIAE, UPB1, FCER2, KCTD1, ZNF507, SCTR, ABHD2, CORIN, MGAT1, BCKDK, DCAF6, TMEM259, TBC1D22B, VPS13D, SLC1A3, NOS1AP, ING4, GBE1, ABAT, SLC35B3, ROCK2, RASA1, MMP13, STARD10, RAP2C, LAMP1, OSGEP, PNLIPRP3, NCEH1, SWT1, INTU, PPARG, PABPC1, USP31, TMEM179B, F13A1, RNF168, ZNF704, LIG3, DIS3L, PDE4A, WDR41, PRDM15, GNPDA1, TRANK1, NEDD4, C12orf56, IRF2BP2, FRAS1, SLC8B1, DNAH5, FHIP2A, GALNT7, VPS37A, PAH, SAC3D1, SELENOI, WDFY2, GLMP, SLC16A2, TNNI3K, SAMHD1, WASHC5, PTEN, FBXL5, GPX4, PIK3C2A, ADCY9, ZEB1, B3GALT1, SETX, NBAS, VPS13C, LYST, ZW10, ALOX5, SAMD5, FTCD, NPHS1, VAMP4, ARRDC3, HMCN1, LPIN3, POR, NXN, PRKG1, USP22, ZIC1, YIPF5, JAKMIP1, WFIKKN2, CSNK1G2, SLC35A4, CLCN6, CHL1, ADPGK, SPON2, BICRAL, PCIF1, SNX7, TDRD6, HECA, RNF13, RAP1GAP, FBXO6, ITIH3, IFIT1B, GPR180, NOMO1, DENND5A, CADPS2, SFMBT1, TNIP1, FAM193A, STEAP2, FAHD2A, MPC2, ODR4, FBP1, SLC25A51, TBC1D12, GCK, OTULIN, NUTF2, NUP153, PHTF1, DGAT1, DLC1, ADAP2, CLN6, SOX17, ZNF341, LRP6, RARA, ROR1, AP3D1, CTSO, NOS1, GAPVD1, JMY, ZNFX1, ATF6, IVD, EMC1, PCCA, GDPD2, KLF13, PCGF3, PKD1L1, PLCB2, GRAMD1B, TOP3B, FBXL20, TRIM2, FLNB, TOLLIP, INSC, FLT1, SLC38A10, HDAC7, GSKIP, SRBD1, CH25H, SACS, PAFAH1B2, SLC68A1, NUP214, POT1, ACAD10, HEPHL1, OTUD5, VPS33B, MAN2B1, MFAP4, KMO, SLC35E2B, PLEKHM2, ARNT, CYB5R4, TRAM1, TULP4, EBAG9, EDIL3, ACVR1C, PAIP2B, RAB27A, UNK, TEX2, TGFBI, PTPN13, MAN2A1, EPDR1, RRP8, AADAT, ZCWPW1, ZC3HAV1, SOS1, HEATR5B, BAX, RETSAT, BMP10, UGDH, KIRREL1, ATR, PEX11G, MAP10, NOL4, AGPAT3, YAF2, CCDC142, BLTP1, IDH3A, SNTG1, TMEM86A, MOSMO, COPS7B, VWDE, MPND, PPFIA4, GMPS, RNASET2, DBT, FUCA1, SDK2, GPA33, CCDC93, OGA, BIN1, CYP51A1, ARHGAP21, OXCT1, MMP15, SNX21, DOP1A, LBR, GM2A, SNX9, DDHD1, CARS1, GRIA1, CASD1, TSPAN15, NISCH, VEPH1, EPC1, MMEL1, SLC37A3, TSPOAP1, APBB2, NPC1, ABCD2, AKT1S1, LEMD3, LMTK2, SLC35A2, MSL3, NR1D2, PPT2, ACE, SMCR8, ELOVL6, NOTCH4, GPSM2, ABRA, TMEM132E, HDDC3, PHLDB1, NKX2-2, CASP2, EHMT1, HEXD, NAA15, INPP5D, MFSD12, DNASE1L3, PAQR5, MYO6, RIC1, NT5DC3, IMPDH2, SNX13, THOC2, TRIQK, PEX5L, ANKRD27, ATP8B2, NBEAL1, PER2, ZDHHC7, NT5C2, FBXL6, LRRK1, KDM6A, WDR45B, RGS3, PRPS2, ING1, ELP5, DTWD1, VPS9D1, CEPT1, WIPI2, SIK3, CERCAM, ZCCHC24, FURIN, TRIP11, PLEKHH1, SOAT1, ITIH5, PELI1, NADK2, ADCY3, UBR4, CYFIP1, RPS6KA2, ARFGAP1, PTDSS2, RBSN, IKBKE, HPD, ABHD18, DCP2, LENG9, CSNK1E, NOVA1, LRSAM1, SLC52A3, SEC16A, UBE2H, MTTP, DNAH10, CSDE1, HS2ST1, SPAG9, POP1, ARHGAP9, TSSK2, HECTD1, FASN, AMY2A, DAGLB, ZSWIM6, NFAT5, SCARB2, ZSWIM8, PUM2, AACS, TLK2, ABCG4, SYNRG, SAMD8, MUC5AC, MEP1B, GFM2, WWP1, RGS9, RANBP9, CRYM, SVEP1, VPS35L, GLUD1, ASPH, SLC39A14, ACOX1, VNN1, DNMBP, FLI1, MCCC2, ENPEP, FAM76B, NRF1, ATP7B, FBH1, MED1, PLG, VPS50, SCAP, RAB32, BNIP3L, LRP1B, RICTOR, TBC1D20, HAO1, INPP5A, EOGT, PPM1E, ABL1, ABCG5, KIDINS220, ALDH8A1, NCOA2, SOD3, CBLB, STAT5B, GRN, TMPPE, TNK2, ZMYND19, CCNF, CACNA1S, AQP8, CEP131, SNX8, TAF1A, ANKS3, HELZ2, TAMALIN, TRMT9B, SEC24C, FHOD1, SCHIP1, CYP26A1, WDR26, SMAD7, SPATS2, ABCD4, PORCN, RYR2, FBXO30, NPC2, ADAMTS6, GPC4, HSD17B14, ETNK2, STK39, URB1, TDRD12, PKP4, CABLES1, MFNG, SLC5A6, CERS5, TSHZ2, DENND3, ARHGEF10L, DNAJB9, MPDU1, USP30, FGD3, PLOD1, SLC25A15, TMEM144, SNX4, DENND10, ACAA2, NCOA4, RAB10, BMI1, EBP, PRPSAP1, RDH13, CCNY, ARRB1, ERMP1, ASPDH, TENT5A, ATRX, TAPT1, KRIT1, RUMY1, NAGLU, CSPG4, SLC2A5, DMXL1, BLZF1, FXR1, CRTC1, ZFYVE1, FAAH, PRKCH, IKZF4, LOXHD1, QPRT, ZDHHC6, XRN1, PLA2G4A, DNAJC14, SIM2, BCL11A, COMMD6, JADE2, ESR1, PKM, CHD1, XXYLT1, MSTN, PSKH1, DUSP10, UBL3, PRODH, TTLL4, GATD1, CYP7B1, MED16, GYS2, TSPAN9, PCM1, KCNT2, ZFYVE21, EEFSEC, CRHR2, SMPD1, PUS3, ENPP4, GCC2, ECE1, EDC3, IKZF5, RAPGEF1, ZFC3H1, PRKN, KDM8, SLC24A4, R3HDM1, ERN1, ABCC5, SLC27A2, GPR157, OCRL, RIDA, SLC16A12, TTC38, PACS1, ACLY, MATN2, NAV2, DIPK1A, FGFR1OP2, HSD17B2, CDK14, ASH1L, SEMA3C, PPTC7, WDFY3, LRCH3, CEP19, ADAM17, CHID1, NF1, PRSS56, AGPS, HCRTR2, RAB6B, MPHOSPH9, SLC4A3, EHBP1, ABHD13, SGSM1, NOL9, SLC12A1, PRKDC, TSEN54, SLC49A4, SKI, CCDC6, DDT, SLC4A7, APPL2, HHIPL1, SPRING1, RASSF1, ADAR, AMDHD2, GEMIN5, ARRDC5, ARFIP1, AGXT2, FREM2, AMD1, MOV10, ABCA5, GLCE, ILRUN, WDSUB1, MAP1LC3C, PHF2, SLC18B1, PHPT1, ZFYVE9, SGSM2, TSPAN3, DPP10, MYLK, LACTB, AGMAT, RELCH, PICALM, SPHK1, PXDNL, ECM2, ZNF407, CHRDL1, MAPK6, GON4L, SPPL3, TNFRSF11B, RREB1, PAFAH1B1, TSC1, TRERF1, TDP2, RUSC2, TLE4, ZNF462, SLC43A3, SNRK, NMT1, ATG9A, ECEL1, DDX6, TYMP, EHD4, SLC5A9, TGFBR3, CORO1C, LRBA, STAB1, ZBTB35, PPP3R1, BHLHA15, WASF1, EMSY, E2F8, LSM7, ABCG8, REL, TNS3, MAN1B1, PAK5, CMKLR2, ERGIC3, QPCT, PRSS12, TBC1D25, APC2, STXBP5, RAB21, CALU, SYNPO2L, LRP4, PAPOLG, MYO18B, ANO8, CACHD1, NCKAP5, SLC8A3, ARHGEF26, HAAO, BLCAP, AP4B1, NCKIPSD, CUBN, COP1, FREM1, CNN2, JARID2, DNAJC5B, MKRN1, EFR3B, OSBPL6, SLC24A2, KMT5B, SLC25A11, STRN, BRIP1, NSD3, ZNF711, FAM219A, IGSF10, N4BP2, SIGLEC1, PCYT1A, SELENOO, ADCY5, AAR2, FZD9, CLIC6, NKX3-2, GNPAT, BICC1, CNNM2, TAF6L, SPRYD3, ASAP1, LMBRD2, AARSD1, IDH3B, PNLIP, PEX16, ZNF646, MAP3K1, HERPUD2, ESPN, WHR1, BRAF, GUSB, ARL6IP5, GPR137B, PDE8A, ARHGAP39, SLC25A34, BCHE, CPSF3, IL6ST, CHPF, CHKA, RASAL1, SHMT2, INTS3, MAP3K15, NRBP1, SH3BP5L, PRC1, SLC35F4, PHF12, MPPE1, THAP2, KCTD16, CARMIL1, GDAP1, GNPTAB, PHTF2, HOXB7, PHKG1, WDTC1, CRY2, FAM120A, EVA1A, CDK12, SLCO4A1, MAPK10, FUT8, PHF6, UNC79, MAP3K20, ORMDL3, WDR81, TP53BP1, SUGCT, PISD, HS3ST5, PXDN, ZMYND11, PDE1C, TK2, ERBB2, AOAH, TFDP1, HELQ, AFDN, XRN2, GTF2H1, LDLRAP1, ALDH4A1, USP1, C1QL4, CALHM6, KYNU, EEPD1, LCLAT1, PI4KA, PKD1, L3MBTL3, TMCO4, MYH11, SLC25A30, DCLRE1C, ZRANB1, ZC3H6, SC5D, GRK3, SULF1, PPP5C, ECD, UNC13C, USP3, DCHS2, ISYNA1, FGD5, SLC8A1, SDR16C5, HMGCL, HSD17B4, AGO1, PRXL2B, WDR91, CALCRL, KIAA0753, IPPK, GALNT2, CPT1A, CAPN5, IL17RA, MEIOC, ITGB1, CORO7, PPP1R2, DNAJC17, HCN3, SLC61A1, XPO5, WDR11, TNRC6C, C1QTNF2, PRDM10, GALC, H3C15, GALNT1, ZNF367, PEX1, TRPC7, NEURL2, SQLE, INO80D, PXYLP1, MEIS1, BMP2K, COMP, VPS11, XYLB, SEMA5A, DNAJC13, OXR1, BKGD, ATF2, ABCC4, HMGCS1, CERK, DGKD, CANT1, ZNF48, SETD2, MTHFD1, TMEM168, FAR2, PARPBP, MECR, VAV2, MFSD6L, TACC2, REXO5, OSBP, SAMD4B, ARHGAP24, EXOC6, RPAIN, PC, LNPK, ZC3H3, ADCY1, AP1G1, TANGO6, FBXO11, VKORC1, ARHGEF4, KLHL11, ADAMTS9, HPS5, CHD7, ATP2B1, PSAT1, TADA2B, RAB5IF, VPS8, WSB1, UTRN, USP28, MAFB, GOLGA3, MROH1, SYT7, SLC71A1, REEP2, FSCN1, RPE, MPHOSPH8, ROBO2, DNAJC22, ZNF800, TEK, DOT1L, UCKL1, NUP133, SUZ12, H1-0, PDE2A, AFF3, SLC40A1, OSBPL2, AMZ2, ZC3H14
